Paper: PMC5877416
Gene lists read by software from the paper's tables and supplementary files (Rummagene). Names were converted to human gene symbols, whatever the organism studied; row order is not kept.

Column: v1.xml-Table_1-Gene_symbol
Genes (10): ABCC1 ACP6 BANP FOXO3 HIPK3 ITCH MYLK PRKCI SLC30A7 TCF25
